Paper: PMC6533558
Gene lists read by software from the paper's tables and supplementary files (Rummagene). Names were converted to human gene symbols, whatever the organism studied; row order is not kept.

Column: JCMM-23-4165.nxml--Gene
Caption: RNA was extracted from hiHeps using Trizol reagent (Invitrogen, USA), and reverse transcription of **1**  Primers sequences for qRT‐PCRHNF1AFOXA3HNF4AALBAATCK18TFUGT1A1GAPDH
Genes (8): ALB FOXA3 GAPDH HNF1A HNF4A SERPINA1 TF UGT1A1
